Source: Rummagene, which extracts columns of genes from supplementary tables. Genes are given as human symbols even where the study used another organism, and not in the table's order.

Genes (13): APOE, CETP, LIPC, CD36, LPA, DR1, UBE2L3, LIPG, ABCA1, ALDH2, APOA5, LPL, APOB
Column: main.nxml-Table_2-Normal-HDL_Versus_Hyper-HDL

Genes (377): PHC2, ACSL5, ST6GALNAC3, MARCHF8, BMAL2, GRIK1, APOC3, MYL2, NID2, TSPAN18, DOCK4, CYP26C1, PLEKHA7, MMAB, MYO5A, MAP3K11, ESPNL, MEGF11, ASCL4, PDZD2, CR1, ALMS1, TTC27, LILRB5, AGAP1, DPF2, EBAG9, PSCA, SRBD1, TSBP1, LSM1, SACK1C, DR1, SLA, JMJD1C, SIDT2, ALPP, CCDC63, PTPRN2, APOA4, BTNL2, UNC5C, REEP3, TPD52L1, MMP24, CAPS2, GNAT3, BARD1, EPHA6, ADH7, UBE3B, PWP1, MGLL, APOE, TRPS1, INHBC, RPTOR, CYP4F3, CD36, CAMK1D, CSF1R, NAA25, CFAP54, SMPD3, ZZEF1, KLHL8, RALGAPA2, LARP4B, FLOT1, MACROD2, SCARB1, SP110, CEP55, GALNT2, KIAA0586, CDK5RAP1, PCSK7, SPATS2, FREM2, PPARG, RUNX1, CLSTN2, DCLK2, ANK1, EXOC6, DYNC1H1, CELF2, IDUA, MT1G, APOA1, CUX2, UBE2L3, MRPS18B, ATAT1, VEGFA, TOMM40, PCIF1, CD300LG, MYO1H, SH3PXD2A, RPRD1B, FDFT1, RUFY3, SYN2, FGFR1, SLC12A3, TIMP4, IQCJ-SCHIP1, HLA-DRB1, FSD2, TG, DHRS7, PKD2, ANKS1A, SKIL, RTN1, LPA, MDN1, PAH, TBX3, ATPSCKMT, PABPC4, HECTD4, DENND2B, SEMA3C, XBP1, TAGLN, DMBX1, GGA1, CYP26A1, RB1, ACOX1, HOMER2, RPL6, CREB3L2, DIXDC1, FNBP1L, ASH2L, BRAP, UQCC1, INHBE, F13A1, RNF214, AFF1, CCDC116, RELA, KCNH1, KANSL1, STAT1, FAM89B, HCAR3, SETBP1, ROR2, PTPRD, ABCA8, PCDH9, PDCD6, NRBF2, ALDH2, TBL2, INTS10, COL4A4, ZNRD2, RIMBP3B, CFAP74, ENTPD5, HRH3, CSF1, CNTNAP2, WHAMM, HLA-B, RAD51B, LRRC4C, CDIN1, CLPTM1, DCP2, APOA5, MTUS1, ATXN1, SLC37A2, C1orf87, SIPA1, KAT5, EHBP1, LINGO3, STK32B, SIPA1L3, DDHD2, AKT1, MED21, SPA17, IKZF1, MBNL2, SLX4IP, CETP, SDF2L1, SLTM, SNX13, CNNM2, SRPK1, ZPR1, RIMS1, SLC24A4, CACNA1I, CLCN1, IQCE, STK32C, MTF2, RNF213, NELL2, LPL, GHR, BACE1, BCL7B, ABCA1, NLRC5, FMN1, PLA2G15, MAGI1, NCR3, ACACB, SLC39A11, NUDT12, MRPS28, PPARA, SGCZ, BPGM, TMED5, LIPE, PAFAH1B2, MPP3, SH3RF1, FAM186B, AOPEP, ABCC9, CD163, DLAT, FOXK2, R3HDM2, LTBP3, DCC, RRBP1, STARD13, GRIK2, APOC1, BUD13, AFDN, KYNU, HCAR2, HLA-DRB5, CEBPG, IL17RA, B4GALT1, FAM13A, UBE4B, CMYA5, CYSLTR2, FUT8, DICER1, PPFIA4, L3MBTL3, STPG4, NCOA5, CRYBG3, PCGF3, ZBTB42, AKNA, RGS6, DGKB, VAV3, TCAP, GRM4, RNFT2, COL25A1, IL21, KMT5A, TPD52, TMPRSS12, NPTX1, PARD3B, ADAMTS20, NAALADL2, YDJC, SLC35F3, KCNIP4, TUBB, ACAD10, LRRC9, MDC1, HERPUD1, ZNF335, CDH13, OAS3, PEPD, NECTIN2, DGKI, NUP93, MGAT1, KCTD10, KLF14, APOC4, MMP9, ALG9, DNAH6, RYR2, PDIA5, RBFOX1, PLTP, BTF3, LRCH1, OTUD7A, SPOCK3, LIPC, SEPTIN9, CCDC178, BHLHE40, PDGFRB, LUZP2, SUPT3H, MLXIPL, RIN3, SERPINB11, GPSM1, TIGD3, KIF26B, LMO1, LAYN, RELB, NELFE, LRP1B, APOB, LIPG, AMBN, CMIP, MAPT, MYH14, NAPSA, SHC2, PEX14, CEP164, VARS2, HCAR1, MICA, CYP17A1, SLC39A14, MAN2B2, MTARC1, PTPN11, NRXN3, GPR139, KRAS, CHD2, ZC3H12C, PCSK5, CCDC18, SIK3, SLC12A5, STK38L, ZFPM2, PCNX3, SRGAP1, OR6K3, SIGMAR1, METTL16, FAM161B, APOC2, TRAFD1, TECTB, HLA-DQA1, ANKFN1, RNASEH2C, NSD3, GPAM, IFT22, CHLSN, MVK, HEYL
Column: mmc1.xlsx-Supplementary_Table-Unnamed_8

Paper: PMC12004384
